Gene lists read by software from the paper's tables and supplementary files (Rummagene). Names were converted to human gene symbols, whatever the organism studied; row order is not kept.

Genes (8): F5, F8, F3, F2, ATP5PF, F9, F10, F7
Column: fpsyg-11-00993.nxml--Factor_number; fpsyg-11-00993.nxml--Target_variable
Caption: which of the potential factors contribute the most to the quality of sibling relations (**Table 6**)  p-Values of fixed effects of variables and interactions included in the final GLM models to estimate predictors of Sibling Relationship Questionnaire (SRQ) scoresF1F2F3F4F5F6F7F8F9F10ClosenessConflictPartialityCommunality

Paper: PMC7296113
